Source: Rummagene, which extracts columns of genes from supplementary tables. Genes are given as human symbols even where the study used another organism, and not in the table's order.

Genes (1803): A2ML1 A4GALT AACS ABCA5 ABCB1 ABCC1 ABCC9 ABCD2 ABCG4 ABHD3 ABI3BP ABLIM2 ABRACL ABTB1 ACKR3 ACKR4 ACSM3 ACTC1 ACTR3C ACYP1 ADAM19 ADAM28 ADAM9 ADAMTS6 ADAMTS7 ADAP1 ADARB2 ADCY2 ADCY3 ADCY5 ADCY7 ADCYAP1R1 ADGRA3 ADGRB1 ADGRF1 ADRA2B ADRB2 ADTRP AEBP1 AFF2 AGFG2 AGL AGMO AGRN AGTR1 AHSP AJM1 AJUBA AK5 AKAP14 AKAP5 AKNAD1 AKR1B10 ALDH1A3 ALDH3B2 ALDH7A1 ALOX15 ALOX5AP ALPL AMH AMOTL2 ANGPTL7 ANK2 ANKRD34B ANKRD35 ANKRD54 ANKRD62 ANKRD63 ANO2 ANPEP ANTXR2 ANXA13 AOAH AP1M2 APBB2 APCDD1 APOBEC3C APOBEC3D APOL1 APOL4 AQP1 AQP10 AQP3 ARHGAP11A ARHGAP20 ARHGAP29 ARHGAP30 ARHGAP44 ARHGDIG ARHGEF16 ARHGEF19 ARHGEF3 ARHGEF40 ARL5A ARMH1 ARNT2 ARRDC5 ARSA ARSK ARVCF ASAP3 ASCL2 ASIC1 ASIP ASPG ASPHD1 ASPHD2 ASPM ASPN ASRGL1 ASS1 ASTN2 ATAD3B ATAD3C ATF3 ATP10B ATP13A4 ATP1A1 ATP2B2 ATP6V1E1 ATP6V1G2 ATP8A1 ATP8B4 ATRNL1 AVPI1 B3GALT2 B3GAT1 B3GNT6 B4GALNT3 B4GALT1 B4GALT2 BAIAP2 BAIAP2L2 BARX1 BASP1 BATF2 BBLN BCAT1 BCL2 BCL7A BCO2 BCR BDKRB1 BDKRB2 BEAN1 BEX2 BEX5 BHLHE40 BHMT2 BICC1 BICDL1 BICDL2 BIN2 BIRC5 BMAL2 BMPER BNIPL BOC BPGM BSPRY BST1 BTC BUB1 C12orf42 C12orf75 C14orf132 C14orf39 C19orf33 C19orf38 C1GALT1 C1QA C1QB C1QC C1QTNF12 C1QTNF4 C1QTNF7 C1orf116 C1orf226 C2 C22orf15 C22orf23 C2CD4C C3AR1 C4A C4B C5 C5orf58 C6orf132 C6orf163 CA10 CA13 CA3 CA4 CA8 CABYR CACNA2D1 CACNB4 CACNG4 CALHM5 CALHM6 CALML5 CAMK2D CAPG CAPN6 CARD10 CARD11 CARD9 CARNS1 CASZ1 CATSPERG CBARP CBFA2T3 CBX7 CBY1 CCDC126 CCDC136 CCDC146 CCDC148 CCDC150 CCDC170 CCDC183 CCDC184 CCDC24 CCDC68 CCDC69 CCDC81 CCDC9B CCK CCKAR CCL26 CCL28 CCN4 CCN5 CCNB2 CCNB3 CCR1 CCR10 CCR2 CCR5 CCR9 CD14 CD180 CD1E CD200 CD207 CD24 CD247 CD300C CD300E CD300LF CD302 CD33 CD37 CD3D CD44 CD5 CD53 CD74 CD84 CD86 CD8B2 CD96 CDC42 CDC42BPG CDC50B CDCA2 CDCA7 CDH10 CDH11 CDH4 CDH6 CDHR5 CDK1 CDK14 CDK5R2 CDK6 CDKL1 CDKN2C CDKN2D CDON CDS1 CDYL2 CEACAM1 CEACAM21 CEACAM5 CEACAM6 CEBPA CEBPB CENPA CENPP CEP152 CERCAM CERS1 CES3 CES4A CFAP161 CFAP46 CFB CFH CFTR CGN CGNL1 CHADL CHD5 CHD7 CHEK2 CHIT1 CHN2 CHODL CHRM1 CHRNB3 CHST4 CHSY3 CIITA CIT CITED4 CKAP2L CKB CKMT1A CKMT1B CLCN1 CLDN11 CLDN4 CLDN7 CLEC10A CLEC17A CLEC2B CLEC3B CLEC4A CLEC7A CLEC9A CLIC2 CLIC3 CLIC6 CLMN CLNK CLSTN3 CMKLR1 CNFN CNN2 CNNM1 CNR1 CNTN2 COBL COL15A1 COL17A1 COL1A2 COL23A1 COL26A1 COL28A1 COL3A1 COL4A6 COL5A3 COL6A3 COLEC12 COLGALT2 COMP CORO6 COX4I2 COX6B2 COXFA4L3 CPA4 CPAMD8 CPNE6 CPZ CRABP2 CRB3 CREB3L1 CRIM1 CRIP1 CRIP2 CRISPLD1 CRYBG1 CRYM CSDC2 CSF1R CSF2RA CSF2RB CSPG4 CSRNP1 CTDSPL CTHRC1 CTNND2 CTSE CTSG CTSV CTSW CTXND1 CUBN CX3CR1 CXCL10 CXCL11 CXCL12 CXCL16 CXCR3 CYB5R3 CYBB CYGB CYP17A1 CYP26A1 CYP26C1 CYP2J2 CYP3A4 CYP3A5 CYP3A7 CYP4B1 CYP4F12 CYP4F3 CYSLTR2 CYTH4 DAB2 DAO DBNDD1 DBNDD2 DBX2 DCAF12L2 DCC DCHS1 DDIAS DDIT4L DDR1 DDX25 DEFB1 DEGS2 DEPDC7 DESI1 DEXI DGAT2 DGCR2 DGCR6L DGKG DHCR24 DHRS1 DHRS2 DHRS3 DIAPH3 DIPK1B DIRAS3 DISP2 DKK2 DLGAP1 DLGAP5 DMBX1 DMD DNAAF1 DNAAF3 DNAI4 DNAL4 DNASE1L3 DNER DNM1 DOCK10 DOCK2 DOCK8 DPF3 DPP4 DPP6 DRAXIN DRC1 DRC12 DRD2 DRG1 DSC3 DSCAML1 DSE DTNA DTX4 DUSP14 DUSP18 DUSP5 EBF1 EBF4 EBI3 ECE1 ECEL1 ECM1 EDN2 EDNRA EEF1A2 EFCAB6 EFNA2 EGF EHD1 EHF EIF4EBP3 ELAPOR2 ELF3 ELOVL2 EMB EMID1 EMILIN2 EMILIN3 EML5 EML6 EMP3 ENAM ENO2 ENPP5 ENTPD1 ENTPD2 EPCAM EPCIP EPGN EPHA7 EPHB1 EPOP EPS8L1 ERBB3 ERICH5 ERP27 ESM1 ESPN ESR2 ESRP1 ESRP2 ETNK2 ETV7 EVI2B EVPL EYA1 EYA2 EZR F10 F11R F2RL2 F7 FAAH2 FABP3 FAM110B FAM124A FAM156A FAM167B FAM171A2 FAM181B FAM20A FAM241B FAM3D FAM47E FAM78A FAM91A1 FANCE FAP FAT2 FAT4 FAXC FBLN2 FBLN5 FBP1 FBXL7 FBXO32 FCER1A FCER1G FCGR1A FCGR2B FCGR3A FFAR4 FGD2 FGD6 FGF1 FGF10 FGF13 FGF17 FGF7 FGR FHDC1 FIBIN FIGNL2 FKBP1B FLI1 FLRT2 FMO1 FMO2 FOSL2 FOXD4 FOXD4L1 FOXI2 FOXL2 FOXN2 FOXO6 FOXP2 FOXQ1 FOXS1 FPR3 FRAS1 FREM1 FRMD4A FRMD6 FRMPD4 FRZB FSCN2 FST FSTL4 FUT3 FUT9 FXYD2 FXYD6 FYB1 FZD10 FZD4 FZD8 FZD9 G0S2 GABBR2 GABRG1 GADL1 GALE GALNT10 GALNT12 GALNT9 GALNTL6 GAPT GAREM2 GAS1 GASK1A GATA1 GATA6 GBP5 GBP6 GBX1 GBX2 GCAT GCGR GCNT3 GCNT4 GDF7 GFAP GFPT2 GFRA3 GGA1 GGH GGTA1 GHR GIPC2 GJA3 GJC1 GJC2 GJD2 GLI1 GLP1R GLT1D1 GNA15 GNAZ GNB1L GOLGA8K GPAT2 GPBAR1 GPC3 GPD1 GPER1 GPM6A GPR132 GPR141 GPR153 GPR174 GPR34 GPR37L1 GPR4 GPR65 GPR68 GPR82 GPR83 GPR84 GPRC5A GPRC6A GPRIN3 GPSM2 GPX3 GPX8 GRB10 GRB7 GRHL1 GRHL2 GRHL3 GRID2 GRIK3 GRIN2C GRIP2 GRM1 GSAP GSDMB GSDMC GSN GSTO2 GSTT2B GUCY1A1 GXYLT1 GZMA GZMM H2BC12 H2BC15 H4C9 HACD2 HACD4 HAPLN2 HAS1 HAS3 HAVCR2 HCK HCN1 HCN2 HDAC11 HECW2 HERC6 HES5 HES6 HHATL HHIPL2 HK1 HK2 HLA-DMA HLA-DMB HLA-DOA HLA-DPA1 HLA-DPB1 HLA-DRA HLA-F HMGA2 HMGCS2 HMSD HOXA13 HOXB13 HOXC4 HOXC8 HOXC9 HPCA HPDL HPS5 HRH1 HROB HS2ST1 HS3ST1 HS6ST2 HS6ST3 HSCB HSD11B1L HSD17B14 HSF2BP HSPA1A HSPA1B HSPA2 HSPB1 HTR2B HTR3A ICAM5 ID1 ID2 ID3 IER2 IFI27 IFITM3 IGF2 IGFBP1 IGFBP6 IGFL4 IGSF10 IGSF3 IGSF5 IGSF6 IGSF9 IKZF1 IL10RA IL12RB1 IL18R1 IL1A IL20RB IL2RB IL33 IL33R IL36RN IL4I1 IL6 IL7 ILDR1 ILDR2 IMPG2 INF2 INHA INMT INSIG1 INSRR INSYN1 IPPK IQCK IRF4 IRF5 IRF6 IRF8 IRS1 ISG20 ITGA2B ITGA4 ITGA5 ITGA7 ITGA8 ITGAL ITGAM ITGAX ITGB2 ITGBL1 ITIH3 ITM2A ITPKA ITPKC ITPR2 ITPR3 ITPRID2 ITPRIPL1 IVL IZUMO4 JAML JOSD1 JPH1 JPH3 JRK JUN KBTBD8 KCNC3 KCNG2 KCNIP1 KCNIP4 KCNJ4 KCNJ5 KCNJ8 KCNK1 KCNK13 KCNK3 KCNMB1 KCNMB3 KCNN4 KCNQ4 KCNT2 KCP KCTD1 KCTD17 KDF1 KDM1B KDM4D KERA KIAA0319 KIAA1210 KIAA1614 KIAA2012 KIF11 KIF12 KIF1A KIF20B KIF21A KIF23 KIF26A KIF4A KIF5A KLC3 KLF14 KLF2 KLF4 KLHL2 KLHL29 KLK7 KLK8 KMO KRT10 KRT16 KRT19 KRT40 KRT6A KRT6B KRT7 KRT77 KRT8 KRT80 KRTAP13-4 L3MBTL3 LAD1 LAIR1 LAMA1 LAMA2 LAMA3 LAMB3 LAMP5 LARGE1 LAT2 LCK LCN2 LCP1 LDLRAD2 LGALS2 LGALS9 LGI3 LGI4 LGR4 LGR6 LHX6 LIF LILRA1 LILRA2 LILRB1 LILRB2 LILRB4 LIN7A LINGO2 LIPH LLGL2 LMCD1 LMO4 LMTK3 LMX1A LONRF2 LOX LOXL2 LPAR3 LRCH1 LRIG3 LRP12 LRP5 LRP6 LRP8 LRRC25 LRRC31 LRRC4 LRRC7 LRRC73 LRRC74A LRRC8C LRRIQ4 LRRN3 LRRTM3 LSAMP LSP1 LSR LST1 LTB4R LTBP2 LTBP4 LY6E LY6G6C LY6H LY86 LYN LYPD1 LYPD2 LYPD3 LYPD6B LYZ MACROD2 MAD2L1 MAEL MAFF MAGEL2 MAGI3 MAL2 MAMDC2 MAML2 MAP1LC3A MAP1LC3C MAP2K6 MAP3K20 MAP3K21 MAP3K6 MAP4K1 MAPK10 MAPK12 MAPK13 MAPK15 MAPK8IP2 MARCKS MARVELD2 MASP1 MATCAP1 MATCAP2 MATN3 MB21D2 MC5R MCAT MCOLN3 MCUB ME1 MECOM MED15 MEFV MEI4 MEST METTL24 MFAP4 MGP MGST1 MICALL1 MID1 MIDN MINDY4 MISP3 MKI67 MKNK1 MKNK2 MKRN2OS MKX MLPH MME MMEL1 MMP13 MMP16 MMP9 MMRN1 MN1 MNDA MOB3B MOB3C MORC4 MORN3 MORN5 MPEG1 MPIG6B MPL MPPED1 MPZL3 MRLN MS4A8 MSLN MSR1 MST1R MT1E MT1X MT2A MTCL1 MTHFD2 MTMR3 MTUS2 MUC1 MUC21 MUC3A MUC4 MUCL3 MYBPH MYEOV MYH10 MYH14 MYL2 MYL5 MYLK3 MYMX MYO10 MYO1D MYO3A MYO5A MYOM2 MYOZ1 MYOZ3 MYRF NAALAD2 NAT2 NBN NCALD NCAM2 NCAPH2 NCCRP1 NCKAP1L NCOR2 NCS1 NEBL NECAB1 NECAB2 NECTIN4 NEGR1 NET1 NF2 NFE2 NFIL3 NHLH2 NHSL3 NID1 NID2 NKAIN1 NKAIN3 NKD1 NKG7 NMT2 NMU NOD2 NOL12 NOS1 NOTUM NOVA2 NOXA1 NPAS3 NPM2 NPNT NPR1 NPR2 NPR3 NPTX1 NPW NPY NPY1R NR1D1 NR4A1 NR4A2 NR4A3 NRAP NRGN NSG1 NT5E NTF4 NTN3 NTNG2 NTS NTSR1 NUAK1 NUAK2 NUDT14 NUDT4 NUPR1 NUTM2G NXN NXNL2 NXPH2 NYAP1 ODAD2 OGDHL OLFM2 OLFM4 OLFML1 OLFML2B OLFML3 OMD OPRD1 OPRL1 OR2I1 OR2W3 ORAI1 OSBP2 OSBPL6 OSCAR OSGIN1 OSGIN2 OVOL2 P2RX5 P2RX6 P2RY12 P2RY13 P2RY14 PACSIN2 PAFAH1B3 PAG1 PAK4 PAK6 PALLD PALMD PAM PAMR1 PANK1 PAOX PAPLN PAPPA PAQR8 PARD6A PAX2 PCDH18 PCDH9 PCDHB15 PCDHGA1 PCDHGA4 PCDHGB2 PCED1B PCGF5 PCK2 PCOLCE2 PCSK9 PCYT1B PDCD1LG2 PDE10A PDE1C PDE4A PDE5A PDGFRB PDGFRL PDK3 PDZD7 PDZK1IP1 PEAK1 PEG10 PEX11A PEX5L PGCKA1 PGD PGF PGLYRP3 PGLYRP4 PGR PHACTR2 PHACTR3 PHEX PHF19 PHYHD1 PHYHIP PHYHIPL PIANP PICK1 PID1 PIERCE2 PIK3AP1 PIK3CD PIK3CG PIK3R3 PIK3R5 PILRA PIM1 PISD PITPNB PITPNM3 PITX1 PKP1 PLA2G2A PLA2G4A PLA2G6 PLAAT5 PLAC8 PLAG1 PLAGL1 PLAU PLCB1 PLCB2 PLCG2 PLD4 PLEK PLEKHA4 PLEKHA7 PLEKHG1 PLEKHG4B PLEKHH2 PLK1 PLPPR1 PLPPR4 PLS1 PLXDC1 PMAIP1 PMM1 PODNL1 POF1B POLR2F POMC POPDC3 POU2F2 POU3F2 POU6F2 PPARGC1A PPEF1 PPFIA2 PPFIBP2 PPL PPM1E PPM1H PPP1R12B PPP1R14A PPP1R14C PPP1R1A PPP1R3F PRAG1 PRAM1 PRDX1 PRDX4 PRICKLE1 PRIMA1 PRKAA2 PRKCZ PRKD1 PRKG2 PRKX PRMT8 PRND PROB1 PROC PROKR1 PROM1 PROM2 PRR11 PRR15L PRR18 PRR35 PRRG3 PRRG4 PRRT1 PRSS22 PRSS23 PRSS27 PRSS35 PRTG PSD PSD3 PSD4 PSTPIP1 PTAFR PTCH1 PTGER2 PTHLH PTN PTPN14 PTPN22 PTPRC PTPRF PTPRH PTPRT PVRIG PWWP3B PYGB QPCT QRFP QRFPR RAB11FIP3 RAB11FIP4 RAB25 RAB27B RAB30 RAB33A RAB36 RAB39A RAB3B RAB40B RAC3 RALYL RANBP3L RAP1GAP RAPGEFL1 RAPH1 RARB RARRES1 RASGEF1A RASGEF1B RASGRF1 RASGRP4 RASL10A RBKS RBM20 RBM24 RBPMS2 RBX1 RCAN2 RCN3 RCSD1 REC8 REELD1 RELL2 RETREG1 RFESD RFTN1 RFX8 RGCC RGS16 RGS5 RGS6 RGS8 RHBDD3 RHBDL2 RHOB RHOBTB3 RHOH RHOV RHPN1 RHPN2 RIMKLA RIMS2 RIPOR2 RNASE6 RND2 RND3 RNF125 RNF150 RNF207 RNF24 ROM1 ROPN1L RP1 RP1L1 RPGRIP1 RPL22L1 RPS19BP1 RPS28 RPS6KA2 RPS6KL1 RRAD RSPH1 RSPH14 RSPH4A RSPH9 RTN4R RTN4RL2 RUBCNL RUNDC3A RUNDC3B RUNX2 S100A14 S100P SACK1B SACK1E SAMD11 SAMD14 SAMHD1 SASH1 SASH3 SATB2 SBSPON SCAI SCEL SCG2 SCGB3A1 SCML2 SCN11A SCN1B SCN7A SCN8A SCNN1A SCNN1B SCRG1 SCUBE2 SDC1 SDCBP SEC14L2 SEC14L5 SEC14L6 SECTM1 SELENOM SELENOO SEMA4A SEMA4G SEMA6C SEMA6D SERPINA1 SERPINB10 SERPINB2 SERPINB8 SERPINI1 SERTAD1 SFI1 SFMBT2 SFN SFRP2 SFRP4 SFTA2 SGCA SGCE SGSM1 SH2D4A SH3BGRL2 SH3BGRL3 SH3RF2 SH3TC2 SHC3 SHC4 SHISAL1 SHISAL2B SHOX2 SHROOM3 SIGLEC9 SIK1 SIMC1 SLAMF1 SLAMF6 SLC10A1 SLC12A1 SLC12A5 SLC12A8 SLC13A3 SLC13A4 SLC16A12 SLC16A7 SLC16A8 SLC16A9 SLC17A8 SLC19A3 SLC1A2 SLC1A3 SLC22A31 SLC22A8 SLC23A1 SLC24A3 SLC25A17 SLC25A18 SLC26A7 SLC27A3 SLC27A6 SLC29A1 SLC2A11 SLC2A12 SLC2A3 SLC35E4 SLC35G1 SLC37A2 SLC38A5 SLC38A8 SLC44A3 SLC44A4 SLC47A2 SLC4A10 SLC4A2 SLC4A3 SLC51A SLC5A10 SLC5A2 SLC6A20 SLC6A9 SLC7A10 SLC7A14 SLC7A8 SLC8A1 SLC9A1 SLC9A2 SLC9C2 SLCO2A1 SLCO2B1 SLCO3A1 SLCO4C1 SLCO5A1 SLFN12L SLIT1 SLITRK4 SLPI SMAGP SMC4 SMDT1 SMIM3 SMIM35 SMOX SMPDL3B SMTN SNCA SNRPD3 SNTG2 SNX20 SNX22 SNX7 SOAT2 SOSTDC1 SOX5 SOX9 SP140 SPACA3 SPEG SPINT1 SPINT2 SPMIP4 SPN SPNS3 SPON2 SPRN SPRR1A SPRR2F SPTB SPTLC3 SPTSSB SREBF2 SRSF12 SSC4D SSC5D SSTR1 SSTR4 SSX2IP ST6GAL1 ST6GALNAC1 ST6GALNAC2 ST8SIA1 STAG3 STAP2 STEAP2 STEAP4 STK26 STK32A STKLD1 STMN1 STOML3 STUM STX11 STX19 STYK1 SUCNR1 SULT1A2 SULT1C4 SULT4A1 SUSD3 SUSD4 SUSD5 SV2B SYCE2 SYCP2 SYK SYN2 SYN3 SYNDIG1L SYNE3 SYNM SYT14 SYT15 SYT5 SYT7 SYTL1 SYTL3 TAC3 TACSTD2 TAGAP TAGLN TAMALIN TAS2R19 TAX1BP3 TBC1D10A TBC1D4 TBC1D9 TBCE TBX15 TBXAS1 TCEA3 TCEAL2 TCF7 TCN2 TENM3 TENM4 TENT5A TENT5B TESK2 TET1 TEX36 TF TFAP2C TFCP2L1 TFEC TGFBR3L THBS1 THBS4 THSD7B TIFAB TIGD1 TIGIT TIMP2 TIMP3 TIPE2 TIPE3 TJP3 TLE3 TLL1 TLL2 TLR1 TLR6 TLR7 TLR8 TLX1 TM4SF1 TMC5 TMC6 TMC8 TMCC2 TMEM119 TMEM125 TMEM144 TMEM151B TMEM154 TMEM164 TMEM184A TMEM184B TMEM191C TMEM233 TMEM238 TMEM271 TMEM53 TMEM54 TMEM59L TMEM61 TMEM92 TMEM97 TMIGD1 TMPRSS13 TMPRSS2 TMPRSS6 TMTC4 TNC TNFAIP6 TNFRSF11A TNFRSF19 TNN TNNC2 TNNI1 TNNI3 TNNT2 TNS3 TNS4 TOB2 TOM1 TOX TPD52L1 TPM1 TPM2 TPMT TPPP TPRG1L TPSB2 TPTE2 TPX2 TRABD2A TRAF3IP3 TRDN TRH TRIB3 TRIL TRIM17 TRIM29 TRIM58 TRIM9 TRIOBP TRIP13 TRMT44 TRMT9B TRMU TRNP1 TRPC3 TRPM2 TRPV6 TSGA10 TSKU TSPAN1 TSPOAP1 TSSK6 TST TSTD1 TTBK1 TTC22 TTC9 TTLL1 TTN TUBA4A TUBGCP6 TWIST1 TWIST2 TXNIP UAP1 UBASH3A UBE2QL1 UGT3A2 UNC13C UPK1B UPK2 USH1C USP2 USP54 VAMP1 VAMP5 VAMP8 VASH1 VAV1 VAX2 VCAM1 VEGFA VEGFC VIT VN1R1 VNN1 VPS50 VSIG2 VSIG4 VTN VWA3B VWA5A VWA5B2 VWA7 WASHC3 WBP2NL WDFY2 WDFY4 WDTC1 WFDC1 WFDC2 WLS WNK2 WNT10B WNT11 WNT2B WNT5A WNT6 WSCD1 WSCD2 WWC1 XG XPNPEP2 YWHAH ZBTB26 ZC2HC1C ZC3H12A ZC3HAV1L ZDHHC11B ZDHHC22 ZFHX2 ZFP92 ZFPM2 ZFR2 ZIC1 ZIC4 ZNF138 ZNF185 ZNF217 ZNF275 ZNF296 ZNF365 ZNF385A ZNF469 ZNF519 ZNF521 ZNF57 ZNF587B ZNF66
Column: Table_1.xlsx-NF2_vs_TRAF7_deg_all-Unnamed_4
Caption: most common groups of meningiomas, we compared transcriptomes of NF2 and TRAF7 meningiomas ( **Supplemental File 1**)  Click here for additional data file

Genes (1176): AAMDC ABAT ABCA2 ABCA4 ABCA5 ABCB9 ABCC2 ABCC3 ABCC8 ABCC9 ABCD2 ABCG4 ABHD17C ABHD3 ABI3BP ABLIM1 ABTB3 ACADL ACAP3 ACOT1 ACP3 ACSF2 ACTG1 ADA ADAD1 ADAM11 ADAM12 ADAM23 ADAM28 ADAMTS12 ADAMTS14 ADAMTS15 ADAMTS8 ADAMTSL5 ADCY5 ADGRA1 ADGRD1 ADGRF1 ADGRG5 ADGRG6 ADORA1 ADORA3 ADRA2A ADRA2C ADRB2 AFAP1L1 AFF3 AGR2 AIFM3 AJAP1 AKAP14 AKNAD1 ALDH1A2 ALDH1A3 ALDH3A1 ALDH3B2 ALDH4A1 ALLC ALPK3 ALPL AMPH ANGPT1 ANGPT2 ANGPT4 ANGPTL2 ANKRD34A ANKRD34B ANKRD35 ANKRD45 ANKRD62 ANO2 ANO3 ANO4 ANTXR1 ANXA4 ANXA8L1 AOC3 AOX1 AP1M2 APBA2 APLP1 APOA1 AR ARHGAP22 ARHGAP24 ARHGAP33 ARHGEF10 ARHGEF16 ARHGEF3 ARHGEF35 ARHGEF4 ARHGEF5 ARK2C ARMH4 ARSI ASCL1 ASIC1 ASTN2 ATOH8 ATP1A2 ATP1B2 ATP6V0B ATP8A1 AXIN2 B2M B3GNT3 B3GNT6 B3GNT8 B4GALNT4 B4GALT2 BACC1 BAG1 BAIAP2L2 BARD1 BARX1 BCAT1 BCL6B BCR BICDL2 BIRC5 BMAL2 BMERB1 BMF BNC1 BNIPL BRSK1 BSPRY BTC C10orf71 C10orf90 C12orf75 C16orf86 C1QL1 C1QTNF1 C1QTNF3 C1QTNF6 C1R C1orf116 C1orf210 C1orf53 C2 C9orf152 CA12 CA14 CACNA1A CACNA1G CACNB1 CACNG2 CADPS CALHM5 CAMK1G CAP2 CAPN6 CARD9 CARHSP1 CARMIL3 CATSPERT CBLN4 CCDC171 CCDC24 CCDC68 CCDC73 CCDC88A CCDC88C CCK CCN3 CCR5 CD109 CD24 CD248 CD33 CD4 CD44 CD55 CD82 CD84 CDH23 CDH8 CDK5 CDK6 CEACAM1 CEACAM5 CEACAM6 CEACAM7 CECR2 CENPF CERCAM CFAP144 CFAP92 CFI CGN CH25H CHI3L2 CHODL CHPF CHRDL1 CHRNA4 CHST11 CIITA CILP CIROP CITED4 CKB CKMT2 CLASP2 CLCN2 CLCN4 CLCNKA CLCNKB CLDN4 CLDN7 CLDN8 CLEC14A CLEC3B CLEC9A CLIP2 CLIP3 CLMN CLXN CMKLR1 CNTFR CNTNAP1 CNTNAP3 CNTNAP3B CNTNAP3C COL13A1 COL15A1 COL17A1 COL1A2 COL22A1 COL23A1 COL27A1 COL4A4 COL5A1 COL6A1 COL6A2 COL6A3 COLEC10 CORO2B COXFA4L2 COXFA4L3 CPA4 CPEB2 CPEB3 CPED1 CPVL CRABP1 CRABP2 CRACR2A CRB3 CRHR2 CRIM1 CRIP2 CRMP1 CSF1 CSNK2A3 CTTNBP2 CUBN CXADR CXCL12 CXCL17 CXCL2 CXXC4 CXXC5 CYB561 CYB5R2 CYP3A4 CYP3A5 CYP3A7 CYP46A1 CYP4F12 DACT2 DACT3 DAPK2 DBH DCC DCDC1 DCDC2C DCLK2 DCX DDHD1 DEFB1 DEGS2 DENND1C DEPTOR DHRS13 DIPK1B DIRAS1 DKK3 DLEU7 DLX4 DMPK DNAAF1 DNAH2 DNAI3 DOCK10 DOCK2 DPF1 DRC9 DSCAM DSG1 DUOXA1 DYNC1I1 DYSF EBF3 EBF4 ECEL1 ECI1 ECM1 EDN3 EDNRA EEIG2 EFHD1 EFNA1 EFNB1 EFS EHF EIF4EBP3 ELF3 ELMO3 ELMOD1 ELN EML6 EMP2 EN1 ENAH ENKUR ENOX1 ENPEP ENPP1 ENPP6 ENTPD2 EPAS1 EPCAM EPHA1 EPHA7 EPOP ERBB3 ERMP1 ERP27 ESAM ESM1 ESPL1 ESRP2 ETS1 ETV7 EVPL EXOC3L2 EXTL1 F10 F2RL3 FADS2 FAM110C FAM133A FAM153A FAM162B FAM171A1 FAM180A FAM20A FAM241A FAM3C FAM3D FAM43B FAM78B FAM91A1 FANCE FAXC FBLN1 FBN2 FBXO16 FCGR1A FCGR3A FEZ1 FGD5 FGF10 FGF2 FGFBP2 FGFR4 FHAD1 FHIP1A FILIP1 FLRT1 FLT1 FLT4 FMO1 FN1 FNDC5 FOLR1 FOXA3 FOXQ1 FREM1 FRMD1 FRMPD1 FRMPD3 FRRS1L FRZB FSTL4 FUT3 FXYD7 FYB1 FZD3 GAB1 GABARAPL1 GABBR1 GABRA3 GABRB3 GADL1 GAL3ST3 GALNT13 GALNT16 GALNT17 GAP43 GAREM2 GAS2 GATA2 GATM GCNT1 GCNT2 GCOM1 GDAP1 GDF6 GFPT2 GFRA2 GFUS GGT6 GJA1 GJB2 GJB6 GJC2 GLB1L3 GLI1 GLIPR2 GLIS1 GMPR GP9 GPC4 GPER1 GPNMB GPR143 GPR155 GPR162 GPR62 GPR83 GPRC5B GPSM1 GPT2 GRAMD4 GRB7 GRHL2 GRIK2 GRIK3 GRIN3A GRM1 GSTM5 H2AC25 H2AJ HAPLN3 HAS1 HAUS7 HBA1 HEG1 HEPACAM2 HERPUD1 HES2 HHATL HHIP HHIPL1 HIVEP3 HLA-B HLA-DOA HLA-DPA1 HLA-DPB1 HLA-E HMCN1 HMGB2 HOGA1 HOXC4 HOXC5 HOXC6 HP HPDL HPN HPSE2 HROB HS3ST4 HSD11B1 HSD17B8 HSPA12A HSPB8 HTR2A HTR3A HTRA1 HUNK IER3 IER5 IFFO2 IFITM1 IFITM2 IFITM3 IGF1R IGF2 IGFBP2 IGFBP5 IGLON5 IL15 IL16 IL17D IL33R IL36RN IL6 ILDR1 IMPA2 INHBA INMT INSR INSYN2B IRAG1 IRS1 IRX6 ISG20 ISOC1 ISYNA1 ITGA11 ITGA7 ITGAM ITGAX ITGB7 ITM2A ITPRIPL1 IVL JAK3 KALRN KAZN KBTBD11 KCNA1 KCNA2 KCNB1 KCND1 KCNE3 KCNF1 KCNH2 KCNIP1 KCNIP4 KCNJ12 KCNK2 KCNN3 KCNQ3 KCP KCTD17 KIAA0040 KIAA1755 KIAA2012 KIF21A KIF25 KIF26B KIRREL2 KLC3 KLF12 KLF4 KLK13 KLK14 KRT10 KRT14 KRT222 KRT40 KRT6A KRT7 KRT77 KRT80 LAD1 LAMA1 LAMA3 LAMB3 LAMC3 LANCL3 LBH LCN2 LCNL1 LGALS12 LGI1 LGI2 LGI4 LGR6 LHCGR LHFPL6 LIFR LILRB1 LILRB4 LINGO1 LIPH LITAF LMO3 LMX1A LNX2 LOC102724594 LOXL1 LOXL3 LPAR4 LRFN2 LRFN5 LRP1 LRP12 LRP1B LRP4 LRP8 LRRC10B LRRC2 LRRC34 LRRC3B LRRC4B LRRC4C LRRC75A LRRN2 LSAMP LTB4R LTBP4 LY6G6C LYPD2 MAB21L4 MAFB MAFK MAGEL2 MAGI3 MALL MAMSTR MAP1A MAP1B MAP2K6 MAP3K12 MAP6 MAPK13 MAPK8IP1 MARCHF3 MATCAP2 MATN2 MATN4 MBOAT2 MCF2L2 MCOLN3 MDFIC MDH1B ME3 MEF2C MEIS2 MEST MFAP4 MFGE8 MICAL1 MICALL2 MICB MIF4GD MISP MLLT11 MLPH MMP11 MMP16 MMP2 MMP24 MOGAT2 MPIG6B MRAP2 MRGPRE MRGPRF MRLN MRO MRPS18A MRPS6 MSC MSLN MSMB MTARC1 MTCL1 MUC15 MUC21 MUCL3 MYBPHL MYH15 MYLK4 MYO3A MYZAP N4BP2L1 NANOS1 NAP1L3 NAV1 NAV2 NAV3 NBN NCAM1 NDRG4 NEFH NEFL NEFM NFATC2 NGEF NGFR NIBAN1 NKAIN1 NKD1 NLGN1 NLGN3 NLRP1 NMB NME9 NMU NOD2 NOP53 NPFFR1 NPM2 NRG2 NRK NRP2 NRXN2 NTN3 NUPR1 NWD1 NXPH2 OGN OLFM2 OLFML1 OLFML3 ONECUT2 OPRD1 OPRL1 OSBPL6 OSCAR OTOGL OVOL2 P2RX7 P2RY13 P2RY8 P3H2 PAIP2B PALD1 PAPSS2 PAQR5 PARD6B PARD6G PC PCDH19 PCDHA10 PCDHA12 PCDHA2 PCDHA3 PCDHB8 PCDHGB4 PCDHGB6 PCK1 PCNX2 PCSK1N PDE1A PDE3B PDE4D PDE4DIP PDGFD PDGFRA PDGFRB PDLIM1 PDPN PDZD7 PEAK1 PEAK3 PEAR1 PERP PEX11A PGCKA1 PGLYRP3 PGLYRP4 PHF21B PHOX2A PI16 PID1 PIK3C2G PIK3R1 PIK3R3 PILRB PIP5K1B PISD PKP2 PLA1A PLA2G3 PLA2G7 PLAAT5 PLAC9 PLAGL1 PLCB1 PLCB3 PLEKHF1 PLEKHF2 PLEKHG3 PLEKHG5 PLEKHO1 PLPP7 PLVAP PLXDC1 PLXDC2 PLXNA1 PLXND1 PMAIP1 PODNL1 PODXL2 POF1B POMC POPDC3 POSTN PPA1 PPARGC1B PPFIBP2 PPL PPP1R14A PPP1R14C PPP1R3B PPP1R9B PPP4R4 PRG4 PRKG1 PRMT2IP PRODH PROKR1 PROM1 PROM2 PRPH PRR15L PRR16 PRRG3 PRRG4 PRSS12 PRSS16 PRSS8 PRTG PRX PSAT1 PSME1 PSORS1C1 PTCH2 PTCHD4 PTH2R PTPN4 PTPRD PTPRH PTPRN2 PTPRO PVALB PWWP3B PYGM PYGO1 QPCT RAB11FIP1 RAB25 RAB27B RAB30 RAB38 RAB39B RAB42 RAB9B RADIL RAET1G RAI2 RALGPS2 RANBP3L RASGEF1C RASGRF2 RASIP1 RASL11B RASSF10 RASSF2 RBBP8 RBM38 RBM47 RBP4 RCAN1 RCN3 RCOR2 REEP2 RELN RFK RGL1 RGS20 RGS7BP RHBDL1 RHOB RHOBTB3 RHOJ RHPN2 RIMBP2 RIMKLA RIPK3 RIPK4 RNF152 RNF157 RNF19A RNF225 RNF43 ROBO3 ROR1 RPL36AL RSAD2 RSPO2 RTL5 RTN1 RTN2 RUNX2 RYR1 S100A14 SACK1B SACK1G SACK1H SAPCD2 SATB2 SBSPON SCD SCD5 SCEL SCG5 SCGB3A1 SCN11A SCN2A SCN4B SCNN1A SDCBP SDK2 SELPLG SEMA4G SEPTIN5 SERPINB2 SERPIND1 SERTM1 SETMAR SFN SFRP1 SFXN1 SFXN5 SGCA SGMS2 SH2D3A SH2D4A SH3BGRL2 SH3BP4 SH3KBP1 SHISA8 SHISAL1 SIGLEC16 SIRAL1 SLC12A8 SLC13A4 SLC16A5 SLC16A6 SLC17A8 SLC22A11 SLC22A17 SLC22A2 SLC22A23 SLC23A1 SLC25A22 SLC25A41 SLC27A6 SLC29A4 SLC2A5 SLC2A6 SLC30A3 SLC30A8 SLC34A2 SLC4A11 SLC4A2 SLC51A SLC5A10 SLC6A11 SLC6A13 SLC6A20 SLC6A4 SLC6A6 SLC7A11 SLC8A1 SLC9A5 SLCO4C1 SLIT3 SMIM22 SMIM5 SMOC1 SMPDL3B SNAI2 SNAP91 SNCAIP SNTG2 SNX10 SOD3 SORBS1 SORCS1 SOX8 SOX9 SPATA18 SPATS2L SPEG SPINT1 SPON1 SPRED3 SPRR1B SPRR2F SPSB2 SPSB4 SPTSSB SRGAP2 SRGAP2C SRGAP3 SRPRB SRPX ST14 ST3GAL4 ST8SIA1 ST8SIA5 ST8SIA6 STAP2 STC1 STEAP1 STEAP3 STK33 STK39 STON2 STRA6 STX19 STXBP2 STXBP6 SULF1 SULT1E1 SV2A SVIL SVIP SYNE1 SYNGR3 SYNGR4 SYT11 SYT12 SYT14 SYTL2 TAC3 TACSTD2 TAFA1 TBC1D4 TBC1D9 TBX15 TBX2 TC2N TCEA3 TCF4 TCN2 TDRD10 TEAD4 TENM2 TENT5B TENT5C TESK2 TESMIN TEX11 TEX15 TEX26 TF TFCP2L1 TFE3 TFR2 TGFBI THBS2 THSD7B THY1 TIMELESS TIMP3 TIPARP TJP3 TLE2 TLL1 TLL2 TLR10 TLR6 TM6SF1 TMEM102 TMEM119 TMEM132A TMEM132B TMEM132C TMEM134 TMEM164 TMEM196 TMEM233 TMEM238 TMEM240 TMEM253 TMEM26 TMEM37 TMEM54 TMEM92 TMIGD1 TMPRSS13 TMPRSS2 TMPRSS4 TMT1B TNFAIP2 TNFAIP6 TNFRSF13C TNFRSF19 TNFRSF25 TNFSF13 TNFSF18 TNNC1 TNNT3 TNS4 TOGARAM2 TP63 TPPP3 TPRG1 TRABD2A TRAPPC6A TRARG1 TRERF1 TRH TRIM2 TRIM67 TRIM71 TRIO TSPAN11 TSPAN12 TSPAN18 TSPAN2 TSPAN5 TSTD1 TTC29 TTC39B TTC8 TTK TUBB2A TUFT1 TUNAR TVP23A TXNIP TYRO3 UGCG UGT8 UNC13A UNC5D UNC79 USH1G UTRN VAMP8 VASH2 VAT1L VCAM1 VDR VEGFA VGLL1 VIM VIPR1 VIT VPS50 VSIG2 VSNL1 VSTM4 VTN VWA1 VWCE WDFY4 WDTC1 WFDC2 WFDC5 WFIKKN2 WFS1 WNT2B WNT3 WNT6 WNT9A WSCD2 ZBTB42 ZBTB7C ZC3H12D ZDHHC14 ZFPM2 ZNF185 ZNF536 ZNF620 ZSWIM4
Column: Table_3.xlsx-AKT1_vs_KLF4_deg_all-Significant_DE_genes_in_AKT1_vs_KLF4_meningiomas
Caption: mRNA expression was almost 3-fold higher in KLF4 meningiomas compared to AKT1 tumors ( **Supplemental File 3**)  Click here for additional data file

Genes (1173): AAMDC ABAT ABCA2 ABCA4 ABCA5 ABCB9 ABCC2 ABCC3 ABCC8 ABCC9 ABCD2 ABCG4 ABHD17C ABHD3 ABI3BP ABLIM1 ABTB3 ACADL ACAP3 ACOT1 ACP3 ACSF2 ACTG1 ADA ADAD1 ADAM11 ADAM12 ADAM23 ADAM28 ADAMTS12 ADAMTS14 ADAMTS15 ADAMTS8 ADAMTSL5 ADCY5 ADGRA1 ADGRD1 ADGRF1 ADGRG5 ADGRG6 ADORA1 ADORA3 ADRA2A ADRA2C ADRB2 AFAP1L1 AFF3 AGR2 AIFM3 AJAP1 AKAP14 AKNAD1 ALDH1A2 ALDH1A3 ALDH3A1 ALDH3B2 ALDH4A1 ALLC ALPK3 ALPL AMPH ANGPT1 ANGPT2 ANGPT4 ANGPTL2 ANKRD34A ANKRD34B ANKRD35 ANKRD45 ANKRD62 ANO2 ANO3 ANO4 ANTXR1 ANXA4 ANXA8L1 AOC3 AOX1 AP1M2 APBA2 APLP1 APOA1 AR ARHGAP22 ARHGAP24 ARHGAP33 ARHGEF10 ARHGEF16 ARHGEF3 ARHGEF35 ARHGEF4 ARHGEF5 ARK2C ARMH4 ARSI ASCL1 ASIC1 ASTN2 ATOH8 ATP1A2 ATP1B2 ATP6V0B ATP8A1 AXIN2 B2M B3GNT3 B3GNT6 B3GNT8 B4GALNT4 B4GALT2 BACC1 BAG1 BAIAP2L2 BARD1 BARX1 BCAT1 BCL6B BCR BICDL2 BIRC5 BMAL2 BMERB1 BMF BNC1 BNIPL BRSK1 BSPRY BTC C10orf71 C10orf90 C12orf75 C16orf86 C1QL1 C1QTNF1 C1QTNF3 C1QTNF6 C1R C1orf116 C1orf210 C1orf53 C2 C9orf152 CA12 CA14 CACNA1A CACNA1G CACNB1 CACNG2 CADPS CALHM5 CAMK1G CAP2 CAPN6 CARD9 CARHSP1 CARMIL3 CATSPERT CBLN4 CCDC171 CCDC24 CCDC68 CCDC73 CCDC88A CCDC88C CCK CCR5 CD109 CD24 CD248 CD33 CD4 CD44 CD55 CD82 CD84 CDH23 CDH8 CDK5 CDK6 CEACAM1 CEACAM5 CEACAM6 CEACAM7 CECR2 CENPF CERCAM CFAP144 CFAP92 CFI CGN CH25H CHI3L2 CHODL CHPF CHRDL1 CHRNA4 CHST11 CIITA CILP CIROP CITED4 CKB CKMT2 CLASP2 CLCN2 CLCN4 CLCNKA CLCNKB CLDN4 CLDN7 CLDN8 CLEC14A CLEC3B CLEC9A CLIP2 CLIP3 CLMN CLXN CMKLR1 CNTFR CNTNAP1 CNTNAP3 CNTNAP3B CNTNAP3C COL13A1 COL15A1 COL17A1 COL1A2 COL22A1 COL23A1 COL27A1 COL4A4 COL5A1 COL6A1 COL6A2 COL6A3 COLEC10 CORO2B COXFA4L2 COXFA4L3 CPA4 CPEB2 CPEB3 CPED1 CPVL CRABP1 CRABP2 CRACR2A CRB3 CRHR2 CRIM1 CRIP2 CRMP1 CSF1 CSNK2A3 CTTNBP2 CUBN CXADR CXCL12 CXCL17 CXCL2 CXXC4 CXXC5 CYB561 CYB5R2 CYP3A4 CYP3A5 CYP3A7 CYP46A1 CYP4F12 DACT2 DACT3 DAPK2 DBH DCC DCDC1 DCDC2C DCLK2 DCX DDHD1 DEFB1 DEGS2 DENND1C DEPTOR DHRS13 DIPK1B DIRAS1 DKK3 DLEU7 DLX4 DMPK DNAAF1 DNAH2 DNAI3 DOCK10 DOCK2 DPF1 DRC9 DSCAM DSG1 DUOXA1 DYNC1I1 DYSF EBF3 EBF4 ECEL1 ECI1 ECM1 EDN3 EDNRA EEIG2 EFHD1 EFNA1 EFNB1 EFS EHF EIF4EBP3 ELF3 ELMO3 ELMOD1 ELN EML6 EMP2 EN1 ENAH ENKUR ENOX1 ENPEP ENPP1 ENPP6 ENTPD2 EPAS1 EPCAM EPHA1 EPHA7 EPOP ERBB3 ERMP1 ERP27 ESAM ESM1 ESPL1 ESRP2 ETS1 ETV7 EVPL EXOC3L2 EXTL1 F10 F2RL3 FADS2 FAM110C FAM133A FAM153A FAM162B FAM171A1 FAM180A FAM20A FAM241A FAM3C FAM3D FAM43B FAM78B FAM91A1 FANCE FAXC FBLN1 FBN2 FBXO16 FCGR1A FCGR3A FEZ1 FGD5 FGF10 FGF2 FGFBP2 FGFR4 FHAD1 FHIP1A FILIP1 FLRT1 FLT1 FLT4 FMO1 FN1 FNDC5 FOLR1 FOXA3 FOXQ1 FREM1 FRMD1 FRMPD1 FRMPD3 FRRS1L FRZB FSTL4 FUT3 FXYD7 FYB1 FZD3 GAB1 GABARAPL1 GABBR1 GABRA3 GABRB3 GADL1 GAL3ST3 GALNT13 GALNT16 GALNT17 GAP43 GAREM2 GAS2 GATA2 GATM GCNT1 GCNT2 GCOM1 GDAP1 GDF6 GFPT2 GFRA2 GFUS GGT6 GJA1 GJB2 GJB6 GJC2 GLB1L3 GLI1 GLIPR2 GLIS1 GMPR GP9 GPC4 GPER1 GPNMB GPR143 GPR155 GPR162 GPR62 GPR83 GPRC5B GPSM1 GPT2 GRAMD4 GRB7 GRHL2 GRIK2 GRIK3 GRIN3A GRM1 GSTM5 H2AC25 H2AJ HAPLN3 HAS1 HAUS7 HBA1 HEG1 HEPACAM2 HERPUD1 HES2 HHATL HHIP HHIPL1 HIVEP3 HLA-B HLA-DOA HLA-DPA1 HLA-DPB1 HLA-E HMCN1 HMGB2 HOGA1 HOXC4 HOXC5 HOXC6 HP HPDL HPN HPSE2 HROB HS3ST4 HSD11B1 HSD17B8 HSPA12A HSPB8 HTR2A HTR3A HTRA1 HUNK IER3 IER5 IFFO2 IFITM1 IFITM2 IFITM3 IGF1R IGF2 IGFBP2 IGFBP5 IGLON5 IL15 IL16 IL17D IL33R IL36RN IL6 ILDR1 IMPA2 INHBA INMT INSR INSYN2B IRAG1 IRS1 IRX6 ISG20 ISOC1 ISYNA1 ITGA11 ITGA7 ITGAM ITGAX ITGB7 ITM2A ITPRIPL1 IVL JAK3 KALRN KAZN KBTBD11 KCNA1 KCNA2 KCNB1 KCND1 KCNE3 KCNF1 KCNH2 KCNIP1 KCNIP4 KCNJ12 KCNK2 KCNN3 KCNQ3 KCP KCTD17 KIAA0040 KIAA1755 KIAA2012 KIF21A KIF25 KIF26B KIRREL2 KLC3 KLF12 KLF4 KLK13 KLK14 KRT10 KRT14 KRT222 KRT40 KRT6A KRT7 KRT77 KRT80 LAD1 LAMA1 LAMA3 LAMB3 LAMC3 LANCL3 LBH LCN2 LCNL1 LGALS12 LGI1 LGI2 LGI4 LGR6 LHCGR LHFPL6 LIFR LILRB1 LILRB4 LINGO1 LIPH LITAF LMO3 LMX1A LNX2 LOC102724594 LOXL1 LOXL3 LPAR4 LRFN2 LRFN5 LRP1 LRP12 LRP1B LRP4 LRP8 LRRC10B LRRC2 LRRC34 LRRC3B LRRC4B LRRC4C LRRC75A LRRN2 LSAMP LTB4R LTBP4 LY6G6C LYPD2 MAB21L4 MAFB MAFK MAGEL2 MAGI3 MALL MAMSTR MAP1A MAP1B MAP2K6 MAP3K12 MAP6 MAPK13 MAPK8IP1 MATCAP2 MATN2 MATN4 MBOAT2 MCF2L2 MCOLN3 MDFIC MDH1B ME3 MEF2C MEIS2 MEST MFAP4 MFGE8 MICAL1 MICALL2 MICB MIF4GD MISP MLLT11 MLPH MMP11 MMP16 MMP2 MMP24 MOGAT2 MPIG6B MRAP2 MRGPRE MRGPRF MRLN MRO MRPS18A MRPS6 MSC MSLN MSMB MTCL1 MUC15 MUC21 MUCL3 MYBPHL MYH15 MYLK4 MYO3A MYZAP N4BP2L1 NANOS1 NAP1L3 NAV1 NAV2 NAV3 NBN NCAM1 NDRG4 NEFH NEFL NEFM NFATC2 NGEF NGFR NIBAN1 NKAIN1 NKAIN3 NKD1 NLGN1 NLGN3 NLRP1 NMB NME9 NMU NOD2 NOP53 NPFFR1 NPM2 NRG2 NRK NRP2 NRXN2 NTN3 NUPR1 NWD1 NXPH2 OGN OLFM2 OLFML1 OLFML3 ONECUT2 OPRD1 OPRL1 OSBPL6 OSCAR OTOGL OVOL2 P2RX7 P2RY13 P2RY8 P3H2 PAIP2B PAK6 PALD1 PAPSS2 PAQR5 PARD6B PARD6G PC PCDH19 PCDHA10 PCDHA12 PCDHA2 PCDHA3 PCDHB8 PCDHGB4 PCDHGB6 PCK1 PCNX2 PCSK1N PDE1A PDE3B PDE4D PDE4DIP PDGFD PDGFRA PDGFRB PDLIM1 PDPN PDZD7 PEAK1 PEAK3 PEAR1 PERP PEX11A PGCKA1 PGLYRP3 PGLYRP4 PHF21B PHOX2A PI16 PID1 PIK3C2G PIK3R1 PIK3R3 PILRB PIP5K1B PISD PKP2 PLA1A PLA2G3 PLA2G7 PLAAT5 PLAC9 PLAGL1 PLCB1 PLCB3 PLEKHF1 PLEKHF2 PLEKHG3 PLEKHG5 PLEKHO1 PLPP7 PLVAP PLXDC1 PLXDC2 PLXNA1 PLXND1 PMAIP1 PODNL1 PODXL2 POF1B POMC POPDC3 POSTN PPA1 PPARGC1B PPFIBP2 PPL PPP1R14A PPP1R14C PPP1R3B PPP1R9B PPP4R4 PRG4 PRKG1 PRMT2IP PROKR1 PROM1 PROM2 PRPH PRR15L PRR16 PRRG3 PRRG4 PRSS12 PRSS16 PRSS8 PRTG PRX PSAT1 PSME1 PSORS1C1 PTCH2 PTCHD4 PTH2R PTPN4 PTPRD PTPRH PTPRN2 PTPRO PVALB PWWP3B PYGM PYGO1 QPCT RAB11FIP1 RAB25 RAB27B RAB30 RAB38 RAB39B RAB42 RAB9B RADIL RAET1G RAI2 RALGPS2 RANBP3L RASGEF1C RASGRF2 RASIP1 RASL11B RASSF10 RASSF2 RBBP8 RBM38 RBM47 RBP4 RCAN1 RCN3 RCOR2 REEP2 RELN RFK RGL1 RGS20 RGS7BP RHBDL1 RHOB RHOBTB3 RHOJ RHPN2 RIMBP2 RIMKLA RIPK3 RIPK4 RNF152 RNF157 RNF19A RNF225 RNF43 ROBO3 ROR1 RPL36AL RSAD2 RSPO2 RTL5 RTN1 RTN2 RUNX2 RYR1 S100A14 SACK1B SACK1G SACK1H SAPCD2 SATB2 SBSPON SCD SCD5 SCEL SCG5 SCGB3A1 SCN11A SCN2A SCN4B SCNN1A SDCBP SDK2 SELPLG SEMA4G SERPINB2 SERPIND1 SERTM1 SETMAR SFN SFRP1 SFXN1 SFXN5 SGCA SGMS2 SH2D3A SH2D4A SH3BGRL2 SH3BP4 SH3KBP1 SHISA8 SHISAL1 SIGLEC16 SIRAL1 SLC12A8 SLC13A4 SLC16A5 SLC16A6 SLC17A8 SLC22A11 SLC22A17 SLC22A2 SLC22A23 SLC23A1 SLC25A22 SLC25A41 SLC27A6 SLC29A4 SLC2A5 SLC2A6 SLC30A3 SLC30A8 SLC34A2 SLC4A11 SLC4A2 SLC51A SLC5A10 SLC6A11 SLC6A13 SLC6A20 SLC6A4 SLC6A6 SLC7A11 SLC8A1 SLC9A5 SLCO4C1 SLIT3 SMIM22 SMIM5 SMOC1 SMPDL3B SNAI2 SNAP91 SNCAIP SNTG2 SNX10 SOD3 SORBS1 SORCS1 SOX8 SOX9 SPATA18 SPATS2L SPEG SPINT1 SPON1 SPRED3 SPRR1B SPRR2F SPSB2 SPSB4 SPTSSB SRGAP2 SRGAP2C SRGAP3 SRPRB SRPX ST14 ST3GAL4 ST8SIA1 ST8SIA5 ST8SIA6 STAP2 STC1 STEAP1 STEAP3 STK33 STK39 STON2 STRA6 STX19 STXBP2 STXBP6 SULF1 SULT1E1 SV2A SVIL SVIP SYNE1 SYNGR3 SYNGR4 SYT11 SYT12 SYT14 SYTL2 TAC3 TACSTD2 TAFA1 TBC1D4 TBC1D9 TBX15 TBX2 TC2N TCEA3 TCF4 TCN2 TDRD10 TEAD4 TENM2 TENT5B TENT5C TESK2 TESMIN TEX11 TEX15 TEX26 TF TFCP2L1 TFE3 TFR2 TGFBI THBS2 THSD7B THY1 TIMELESS TIMP3 TIPARP TJP3 TLE2 TLL1 TLL2 TLR10 TLR6 TM6SF1 TMEM102 TMEM119 TMEM132A TMEM132B TMEM132C TMEM134 TMEM164 TMEM196 TMEM233 TMEM238 TMEM240 TMEM253 TMEM26 TMEM37 TMEM54 TMEM92 TMIGD1 TMPRSS13 TMPRSS2 TMPRSS4 TMT1B TNFAIP2 TNFAIP6 TNFRSF13C TNFRSF19 TNFRSF25 TNFSF13 TNFSF18 TNNC1 TNNT3 TNS4 TOGARAM2 TP63 TPPP3 TPRG1 TRABD2A TRAPPC6A TRARG1 TRERF1 TRH TRIM2 TRIM67 TRIM71 TRIO TSPAN11 TSPAN12 TSPAN18 TSPAN2 TSPAN5 TSTD1 TTC29 TTC39B TTC8 TTK TUBB2A TUFT1 TUNAR TVP23A TXNIP TYRO3 UGCG UGT8 UNC13A UNC5D UNC79 USH1G UTRN VAMP8 VASH2 VAT1L VCAM1 VDR VEGFA VGLL1 VIM VIPR1 VIT VPS50 VSIG2 VSNL1 VSTM4 VTN VWA1 VWCE WDFY4 WDTC1 WFDC2 WFDC5 WFIKKN2 WFS1 WNT2B WNT3 WNT6 WNT9A WSCD2 ZBTB42 ZBTB7C ZC3H12D ZDHHC14 ZFPM2 ZNF185 ZNF536 ZNF620 ZSWIM4
Column: Table_3.xlsx-AKT1_vs_KLF4_deg_all-Unnamed_4
Caption: mRNA expression was almost 3-fold higher in KLF4 meningiomas compared to AKT1 tumors ( **Supplemental File 3**)  Click here for additional data file

Paper: PMC10016690 (part 2 of 2)
